Gene lists read by software from the paper's tables and supplementary files (Rummagene). Names were converted to human gene symbols, whatever the organism studied; row order is not kept.

Genes (633): ABCB7, ABI1, ACADM, ACLY, ACSL1, ADAM23, ADARB1, ADAT2, ADCK1, AFG1L, AFMID, AGAP1, AHCTF1, AHNAK, AIMP2, ALG6, ALKBH2, ALKBH3, ALMS1, ANAPC1, ANAPC4, ANKRD10, ANKRD27, ANKRD36, ANKRD44, ANO10, AP1G1, AP1S2, AP2A2, AP2M1, AP3M1, AP4E1, APBB2, APTX, ARHGAP18, ARID5B, ARL4A, ARMC10, ASAP1, ASCC2, ASPH, ATF6B, ATG9A, ATP5F1B, ATPAF1, ATPSCKMT, ATXN1, AURKB, AVL9, BABAM1, BBS5, BBS9, BCKDHB, BCL2L13, BCOR, BEX3, BIRC7, BLOC1S6, BLTP1, BNC2, BRCA1, BRCA2, BRCC3, BRD10, BRD8, BTN2A1, C12orf76, C15orf61, C18orf21, C5orf34, CADPS2, CALD1, CAMK2D, CAMKMT, CAPN3, CARS2, CASK, CASP10, CBY1, CCDC18, CCDC25, CCDC28A, CCDC28B, CCDC43, CCDC66, CCNT2, CCP110, CCPG1, CD164, CD46, CD47, CD58, CDK11B, CDK13, CDON, CDYL, CEACAM1, CENPK, CENPM, CEP192, CEP70, CEP95, CGRRF1, CHD2, CHD3, CHIC1, CHKB, CHL1, CIAO1, CIAO2A, CIBAR1, CIP2A, CLINT1, CLPB, CLSTN1, CNIH3, CNIH4, CNOT2, COP1, COPS7A, COQ7, COX20, CPEB4, CPNE1, CPPED1, CREBBP, CRNKL1, CRTC2, CRTC3, CRYL1, CSE1L, CSNK1A1, CSNK1E, CSTPP1, CTSD, CYTH2, CYTH3, DAB2, DCAF1, DCAF17, DCAF8, DCP2, DCTN3, DDHD1, DDX11, DENND1A, DENND6A, DERL2, DFFA, DGCR2, DHX35, DHX57, DIAPH1, DIAPH2, DIP2B, DMTF1, DNAH14, DNAJB6, DNAJC19, DNAJC24, DONSON, DOP1A, DPH5, DPH7, DPM2, DRG2, DSN1, DUSP22, DYM, DYRK4, E2F4, E2F6, EDRF1, EED, EFCAB14, EGF, EIF1AD, EIF2AK4, EIF3B, EIPR1, ELMO2, ENOSF1, ENTHD1, ENTPD6, ENTR1, EPB41L3, ERMARD, ERRFI1, ETAA1, EVC, EXOSC8, EXOSC9, EYA1, FAH, FAM120B, FAM13B, FAM219B, FARP1, FAS, FASTKD1, FBXL4, FBXO10, FLAD1, FLOT1, FLOT2, FNDC3B, FRA10AC1, FTSJ1, FYRD1, GALE, GAPDHS, GAS2L3, GBA2, GCNT2, GDI2, GIGYF2, GK5, GLS, GMPR2, GNB1, GNPDA1, GOSR1, GPATCH2, GPHRA, GPHRB, GPN2, GPR143, GPSM2, GRB10, GTF2H2, GTF2H3, GZF1, HARS2, HAUS4, HEATR3, HECTD1, HERPUD1, HIKESHI, HMCN1, HMGN1, HNRNPC, HNRNPH1, HNRNPLL, HPS4, HSBP1L1, HSPA14, HSPA9, HYCC2, IFT80, IL12RB2, ILF3, IMPA1, INSIG2, INTS10, INTS11, IQCK, ITPK1, ITSN1, JMJD1C, KANK1, KAT2B, KCNS3, KCTD3, KDM1A, KIAA0586, KIAA1191, KIF3A, KIFAP3, KLHL2, L3MBTL4, LAMTOR3, LARP1, LEF1, LETMD1, LHFPL2, LONP1, LPCAT3, LRR1, LRRC23, LSM8, LTAP1, LUZP1, MACF1, MAP2K5, MAP4K5, MAPKAP1, MARK3, MBD1, MBNL1, MCF2L2, MCPH1, MCTP2, MDGA2, MDM4, MED13L, MED23, MED31, MELTF, METTL3, MFF, MFSD12, MICAL1, MICALL1, MINDY3, MIOS, MIS12, MITD1, MLEC, MON2, MORC3, MOSPD1, MOV10, MPDZ, MPZL1, MRAS, MRPL2, MRPL35, MRPL48, MRPS10, MRPS12, MRPS26, MSL3, MTMR10, MYH10, MYO19, MYO5A, MYSM1, N4BP2L2, NAA20, NAA60, NAV2, NAXD, NBN, NBPF15, NBPF26, NBPF9, NBR1, NCBP2, NDUFA5, NDUFAF6, NDUFV1, NGLY1, NIPA2, NISCH, NIT1, NME6, NMRAL1, NMRK1, NPIPA1, NQO2, NRG4, NRIP1, NSD3, NSMAF, NSMCE2, NSMF, NT5C3B, NUFIP2, NUP50, NUP54, NVL, OARD1, OCA2, ODF2L, OPHN1, OSBPL3, PACC1, PAIP1, PAPOLA, PARD3, PARL, PARP6, PAXIP1, PCBP4, PCGF5, PCID2, PCNX1, PCNX4, PDCD11, PDHB, PDHX, PDP1, PDZD8, PHF10, PHF14, PIAS2, PIGB, PIK3C2A, PINX1, PIP4K2C, PITPNA, PKP4, PLA1A, PLCB4, PLSCR1, PNISR, POGLUT2, POGZ, POLDIP3, POLG, POM121C, PPARGC1A, PPIL3, PPIL6, PPM1A, PPP4C, PQBP1, PRKAB2, PRKAR2A, PRKD3, PRPF40A, PRXL2C, PSMA1, PSMG1, PSPH, PTBP2, PTPN3, PTPRS, PTPRZ1, PTS, PUM2, R3HDM2, RAB17, RAB6B, RABL2B, RAF1, RAN, RAPGEF2, RARS2, RBIS, RBL2, RBM47, RBM5, RCE1, RECQL5, RELCH, RERE, RESF1, RFC5, RGL1, RGL2, RHBDD2, RICTOR, RNF121, RNF144A, RNF144B, RNF149, RNF185, RNH1, RPAIN, RPL24, RPL41, RPP30, RPS6KB2, RTN4, RTTN, RWDD3, RWDD4, SASH1, SCMH1, SCYL3, SDCCAG8, SENP5, SENP6, SENP7, SETD5, SETX, SGO1, SGSM3, SH3YL1, SHMT2, SKP2, SLC22A15, SLC25A26, SLC30A6, SLC35B3, SLC35B4, SLC41A3, SLC43A3, SLC66A3, SLC7A1, SLC9A8, SLMAP, SLX4IP, SMAD4, SMG7, SMPD2, SMS, SMYD3, SNAPC5, SNX14, SOBP, SP110, SPG11, SPIDR, SPIRE1, SPOPL, SREK1, SRI, SRRM1, SRSF10, SS18, SSH1, SSH2, SSR3, ST3GAL4, ST3GAL6, STARD4, STK38L, STX2, STX8, SUCLG2, SUN1, SUPT20H, SUSD5, SYNE2, SYNJ2BP, SYNRG, SYT14, TAF2, TANK, TAPT1, TARBP1, TASOR2, TBC1D4, TBC1D5, TBL1XR1, TCEAL9, TCTN1, TEAD1, TECPR2, TEX30, TFDP1, TGS1, THOC2, THUMPD2, TIA1, TIMMDC1, TLK2, TM2D1, TMEM126B, TMEM128, TMEM14B, TMEM14C, TMEM87A, TMTC1, TNFRSF14, TNFRSF21, TNIP2, TNRC6A, TOP2B, TP53INP1, TPD52L1, TRABD2A, TRAPPC10, TRAPPC2, TRAPPC2L, TRIO, TRIT1, TRMT5, TRMT9B, TRMU, TRPC4AP, TRPM1, TSLIG1, TTC13, TTC19, TTC4, TTLL5, UBA6, UBE2F, UBE2W, UBN1, UBR3, UBXN4, UGP2, UHRF2, UNC50, UPF3A, UPP1, UQCRQ, URGCP, URI1, USP10, USP22, VAV3, VPS13C, VPS29, WAC, WDFY1, WDR11, WDR91, WSB1, XRCC3, YIPF1, ZC3H14, ZC3H6, ZC3H7A, ZC3H8, ZCCHC10, ZCCHC8, ZDHHC16, ZDHHC17, ZEB2, ZFAND1, ZFAND3, ZFYVE26, ZKSCAN3, ZNF114, ZNF146, ZNF226, ZNF227, ZNF266, ZNF268, ZNF273, ZNF283, ZNF317, ZNF346, ZNF354B, ZNF384, ZNF432, ZNF550, ZNF561, ZNF567, ZNF655, ZNF717, ZNF721, ZNF780A, ZNF800, ZNG1B, ZNG1E, ZNHIT3, ZZZ3
Column: CPR-58-e13741-s004.xlsx-MelHo-gene_name

Genes (1899): AAGAB, ABCD4, ABHD12, ABHD5, ABI1, ABL2, ABRAXAS1, ACACA, ACADM, ACBD6, ACD, ACER3, ACOT9, ACSL1, ACSS2, ADAMTSL1, ADARB1, ADAT1, ADCK2, ADCY3, ADD1, ADK, ADRM1, AFDN, AFF1, AFMID, AGAP1, AGAP6, AGPAT1, AGPAT5, AGTPBP1, AHCTF1, AHCY, AHCYL1, AHCYL2, AHI1, AHNAK, AHSA1, AIP, AK2, AKAP9, AKIP1, AKR1A1, AKR1C3, AKT3, ALDH6A1, ALKBH1, ALKBH2, ALKBH3, ALKBH6, ALKBH8, ALMS1, ALS2, AMBRA1, AMD1, AMMECR1L, AMPD2, ANAPC1, ANAPC10, ANAPC4, ANGEL2, ANKHD1, ANKHD1-EIF4EBP3, ANKRA2, ANKRD10, ANKRD12, ANKRD13C, ANKRD17, ANKRD27, ANKRD36, ANKRD36B, ANKRD52, ANKZF1, ANLN, ANTXR1, ANXA1, ANXA6, AOPEP, AP1AR, AP1G1, AP2A2, AP2M1, AP3M1, AP4B1, AP4E1, APAF1, APBB2, APC, APEH, APEX2, APH1A, API5, APTX, ARAP3, ARB2A, ARF3, ARF4, ARFGAP1, ARHGAP1, ARHGAP12, ARHGAP17, ARHGAP18, ARHGAP19, ARHGAP21, ARHGAP23, ARHGAP32, ARHGEF11, ARHGEF28, ARHGEF7, ARHGEF9, ARID4B, ARID5B, ARL13B, ARL5B, ARL6, ARMC10, ARMC8, ARMCX2, ARNT, ARPC5, ASAH1, ASAP1, ASXL2, ATE1, ATF2, ATF6, ATF6B, ATG4A, ATG4B, ATG7, ATG9A, ATL2, ATM, ATMIN, ATOSA, ATOSB, ATP11C, ATP13A3, ATP2A2, ATP2B1, ATP5F1C, ATP5F1E, ATP5PO, ATP9B, ATPAF1, ATR, ATRX, ATXN1, ATXN2, ATXN2L, AUH, AURKA, AURKB, AVL9, B3GALNT2, B4GALT6, BABAM1, BABAM2, BACH1, BAG6, BARD1, BAZ2B, BBS10, BBS4, BCL2L12, BCL2L13, BCL2L2-PABPN1, BCOR, BECN1, BEX3, BFAR, BICD1, BIRC5, BIRC6, BIVM, BIVM-ERCC5, BKGD, BLOC1S5, BLOC1S6, BLTP1, BLZF1, BMAL1, BMPR1B, BMPR2, BNC1, BOD1L1, BORA, BRAF, BRAP, BRCA1, BRCA2, BRCC3, BRD8, BRIP1, BRMS1, BRWD1, BTAF1, BTBD3, BTF3L4, BTN2A1, BTN3A1, BUB1B, BUD23, C12orf56, C12orf75, C1D, C1orf56, C2CD3, C2orf42, C2orf76, C5orf34, C8orf44-SGK3, CAB39L, CABYR, CACNA2D1, CAMKMT, CAMSAP1, CAMTA1, CAP2, CAPN7, CARD8, CARS2, CASK, CASP1, CAST, CBX3, CBX4, CBY1, CC2D2A, CCAR2, CCDC138, CCDC14, CCDC150, CCDC18, CCDC25, CCDC28A, CCDC28B, CCDC32, CCDC43, CCDC66, CCDC88A, CCDC90B, CCNB1IP1, CCNH, CCNK, CCNL1, CCNT1, CCNT2, CCNY, CCNYL1, CCPG1, CCT6A, CCZ1, CD164, CD274, CD46, CD47, CD55, CD58, CDADC1, CDC14B, CDC16, CDC25C, CDC50A, CDK1, CDK10, CDK11A, CDK11B, CDK12, CDK13, CDK15, CDK2, CDK5, CDK5RAP2, CDK7, CDKAL1, CDKL1, CDKN2A, CDKN2C, CDKN3, CDS2, CEMIP2, CENPC, CENPI, CENPK, CENPM, CENPQ, CENPU, CEP104, CEP135, CEP15, CEP192, CEP290, CEP44, CEP57L1, CEP70, CEP76, CEP78, CEP95, CGRRF1, CHD2, CHD3, CHD4, CHD6, CHD9, CHEK1, CHEK2, CHIC1, CHKB, CHM, CHMP2B, CHN1, CHORDC1, CHUK, CIAO1, CIAO2A, CIB1, CIBAR1, CIP2A, CIT, CLASP1, CLCN6, CLINT1, CLIP4, CLPB, CLPTM1, CLPTM1L, CMC2, CMTR2, CNIH4, CNOT2, CNOT4, CNOT6, CNOT7, CNOT9, CNST, CNTRL, CNTROB, COA8, COG2, COG5, COG6, COMMD2, COPG1, COPS3, COPS5, COPS7A, COPS7B, COPS8, COQ3, COQ6, COQ9, COTL1, COX20, CPEB4, CPLANE1, CPNE1, CPPED1, CPSF2, CPSF7, CRADD, CRBN, CREBBP, CRIM1, CRNKL1, CRTC3, CRYZ, CSAG1, CSE1L, CSNK1A1, CSNK1D, CSNK1G1, CSNK1G3, CSNK2A2, CSTF1, CSTPP1, CTBP1, CTDNEP1, CTH, CTNNA1, CTNND1, CTR9, CUL1, CUL4A, CUTC, CWF19L1, CYP20A1, DAAM1, DAB2, DAP3, DBF4, DBF4B, DBN1, DBR1, DCAF1, DCAF10, DCAF17, DCAF8, DCLRE1C, DCP1A, DCTD, DCTN3, DDAH1, DDHD1, DDR2, DDX1, DDX18, DDX20, DDX31, DDX39B, DDX42, DENND1A, DENND4B, DENND5A, DENND5B, DENND6A, DERL2, DFFA, DGCR2, DGKH, DGUOK, DHRS4, DHRS7, DHX16, DHX32, DHX35, DHX57, DIAPH1, DIAPH3, DIP2B, DLG3, DLG5, DLST, DMTF1, DMXL1, DNA2, DNAAF4, DNAH14, DNAJB6, DNAJC1, DNAJC16, DNAJC19, DNAJC24, DNM2, DOCK4, DOCK5, DONSON, DPAGT1, DPCD, DPF3, DPH5, DPH7, DPM1, DPM2, DPY19L3, DPY30, DRAM1, DRAM2, DRC9, DROSHA, DSN1, DST, DTYMK, DUSP1, DUSP11, DVL3, DYM, DYNC2H1, DYRK4, DZIP1, DZIP3, E2F4, E2F6, E2F7, EAPP, ECHDC1, ECT2, EDEM1, EDEM2, EDRF1, EED, EFHC1, EFR3A, EFTUD2, EGLN1, EHBP1, EIF1AD, EIF1AX, EIF1AY, EIF2AK4, EIF2D, EIF3B, EIF3G, EIF3K, EIF3L, EIF3M, EIF4E2, EIF4G1, ELF2, ELL2, ELMOD3, ELOVL5, ELP2, ELP5, EML4, EMP3, EMSY, ENAH, ENO1, ENTPD4, ENTR1, ENTREP3, EPG5, EPS15, ERCC1, ERCC3, ERCC5, ERCC6, ERCC8, ERI3, ERLEC1, ERLIN2, ERMARD, ERRFI1, ESD, ESM1, ESYT2, ETAA1, ETFA, ETV1, ETV6, EVC, EXD2, EXO1, EXOC1, EXOC6, EXOG, EXOSC1, EXOSC10, EXOSC2, EXOSC9, EZH1, FAHD2A, FAM114A2, FAM120AOS, FAM133B, FAM135A, FAM13A, FAM13B, FAM171A1, FAM193A, FAM204A, FAM20C, FAM219B, FAM53B, FAN1, FANCA, FANCG, FANCI, FANCL, FANCM, FASTKD1, FASTKD3, FBXL3, FBXL4, FBXO10, FBXO28, FCHSD2, FDPS, FECH, FER, FERRY3, FEZ2, FGFR1OP2, FHAD1, FHL1, FIG4, FKTN, FLAD1, FLCN, FLNB, FLOT1, FMR1, FN1, FNBP1, FNDC3B, FNIP1, FNTA, FOSL2, FOXK2, FOXP2, FRA10AC1, FRYL, FTSJ1, FXR1, FXYD5, G2E3, GALE, GALK2, GALNT10, GAPVD1, GARRE1, GART, GAS2L3, GBA2, GCFC2, GDAP2, GDI2, GEN1, GFM2, GIGYF2, GIN1, GINS1, GIPC1, GIT2, GK, GK5, GLA, GLG1, GLMN, GLRX3, GLS, GLYR1, GMFB, GMPR2, GNAQ, GNB1, GNPTAB, GOLGA2, GOLGA4, GOLGA5, GOLGB1, GOLPH3L, GOSR1, GPATCH11, GPATCH2, GPATCH2L, GPCPD1, GPN1, GPN2, GPR107, GPR180, GRAMD2B, GSK3B, GSKIP, GSTCD, GSTM1, GTF2H2, GTF2H2C, GTF2H3, GTPBP2, GTPBP8, GUCD1, GULP1, GZF1, H2AZ2, HACL1, HARS2, HAUS1, HAUS4, HBS1L, HDAC1, HDAC3, HDAC9, HDHD2, HDLBP, HDX, HEATR3, HEATR5A, HEATR5B, HECTD1, HECW2, HELZ, HERPUD1, HIBCH, HIGD1A, HIKESHI, HIVEP1, HJURP, HM13, HMCES, HMGN3, HMMR, HNMT, HNRNPC, HNRNPH1, HNRNPLL, HNRNPM, HOMER2, HORMAD1, HPS1, HPS5, HSD17B12, HSPA14, HSPA9, HTATSF1, HTRA2, HUS1, HYCC1, HYCC2, HYLS1, IFI44, IFT52, IFT54, IFT56, IFT80, IFTAP, IGF2BP3, IGF2R, IGHMBP2, IKBKB, IL24, IL31RA, ILK, IMMP1L, IMMT, IMPA1, ING4, INIP, INO80, INPP1, INPP4B, INPP5A, INPP5B, INPP5K, INSIG2, INTS10, INTS11, INTS3, INTS6, INTS7, INTS8, INVS, IPO11, IPO9, IQCB1, IQCJ-SCHIP1, IRF2, ISCU, IST1, ITGA5, ITGB1BP1, ITGB3BP, ITGB5, ITPRID2, ITSN1, IVNS1ABP, IWS1, JAG1, JKAMP, JMJD1C, JTB, KANSL2, KAT2B, KATNA1, KCNMA1, KCTD3, KCTD9, KDM1B, KDM4C, KDM5D, KDM6A, KHDRBS1, KHDRBS3, KIAA0232, KIAA0753, KIAA1191, KIF13A, KIF20A, KIF20B, KIF2A, KIF3A, KIF4A, KIFAP3, KIN, KIRREL1, KITLG, KLC1, KLF12, KLF7, KLHDC10, KLHDC3, KLHDC4, KLHL12, KLHL20, KMT2C, KMT5B, KNL1, KNOP1, KNTC1, KRIT1, KXD1, LACC1, LAMB2, LAMTOR3, LARP1, LARS1, LARS2, LAS1L, LCLAT1, LCORL, LDB2, LENG8, LETMD1, LGALS8, LIAS, LIMCH1, LIN37, LIN52, LIN54, LIN9, LMO7, LONP1, LONP2, LPCAT2, LPCAT3, LPP, LPXN, LRBA, LRP6, LRPPRC, LRR1, LRRC42, LRRC49, LRRFIP1, LRRFIP2, LSG1, LSM14A, LTAP1, LTBP4, LUC7L, LUZP1, LYAR, LZIC, M6PR, MACF1, MADD, MAEA, MAGI1, MAGOH, MAK16, MANBAL, MAP2K1, MAP2K2, MAP3K5, MAP4K3, MAP4K5, MAPDA, MAPK1IP1L, MAPK3, MAPKAPK5, MARF1, MARK3, MATR3, MBD1, MBIP, MBNL1, MCL1, MCPH1, MCTP1, MCUR1, MDN1, MEAK7, MECP2, MED12, MED13, MED13L, MED23, MED31, MED6, MEMO1, MET, METTL16, METTL23, METTL2B, METTL3, METTL4, METTL5, MFF, MFN1, MFSD12, MFSD8, MGAT5, MGST3, MIA2, MICALL1, MIMS1, MINDY2, MINDY3, MITD1, MKI67, MKNK2, MLEC, MLLT10, MLX, MMS19, MNAT1, MND1, MOB4, MOK, MON2, MORC3, MOSPD1, MOSPD2, MPDU1, MPHOSPH6, MPHOSPH9, MPV17, MPZL1, MRAS, MRFAP1L1, MRNIP, MRPL16, MRPL17, MRPL2, MRPL27, MRPL33, MRPL48, MRPS12, MRPS15, MRPS16, MRPS18B, MRPS26, MRPS34, MSANTD4, MSI2, MSL1, MSL3, MSL3B, MTA1, MTBP, MTCH1, MTCH2, MTHFD2, MTHFD2L, MTHFSD, MTMR10, MTMR12, MTMR14, MTMR3, MTMR6, MTRR, MTSS1, MTUS1, MTX2, MVD, MYBBP1A, MYCBP2, MYEF2, MYG1, MYNN, MYO10, MYO19, MYO5A, MYO9A, MYPN, MYSM1, N4BP1, N4BP2L2, NAA16, NAA35, NABP1, NACA, NACC1, NADK2, NAP1L1, NAPG, NARS2, NAV2, NAV3, NAXD, NBAS, NBEA, NBEAL1, NBN, NBPF14, NBPF15, NBPF9, NBR1, NCAPD3, NCBP2, NCEH1, NCOA1, NCOA3, NCS1, NCSTN, NDEL1, NDFIP2, NDRG3, NDUFA10, NDUFAF2, NDUFAF5, NDUFAF6, NDUFB5, NDUFB9, NDUFV1, NDUFV3, NECAP2, NEDD4, NEK1, NEK10, NEK11, NEMF, NEXN, NF1, NFATC2IP, NFYB, NGLY1, NIN, NIPA2, NIPSNAP2, NISCH, NIT1, NKTR, NLGN1, NLK, NMD3, NME6, NOA1, NOL10, NOL11, NOL8, NOL9, NOP16, NOP53, NOTCH2, NOVA1, NPAS2, NPC1, NPHP3, NPLOC4, NPRL2, NQO2, NR2C1, NR2C2, NRP1, NSD1, NSD2, NSD3, NSL1, NSMAF, NSMCE2, NSMF, NSRP1, NSUN2, NSUN6, NT5C, NT5C2, NUDT3, NUF2, NUFIP2, NUMB, NUP54, NUP62, NUP85, NUP88, NUP98, NVL, OCIAD2, OCRL, ODF2L, ODR4, OFD1, OGA, OGDH, OGT, OMA1, OPHN1, ORC5, ORMDL2, OSBPL1A, OSBPL3, OSBPL6, OSTF1, OTUD3, OXR1, OXSR1, P4HA2, P4HB, PACC1, PACRGL, PAFAH1B1, PAIP1, PAK1IP1, PALLD, PAPOLA, PAPOLG, PAQR3, PARD3, PARL, PARN, PARP4, PARP6, PARP8, PARPBP, PAXIP1, PBX3, PBXIP1, PCBP2, PCBP4, PCDH10, PCDH7, PCGF5, PCGF6, PCID2, PCNX1, PCYT1A, PDCD11, PDCD2, PDCD6, PDE4B, PDE4DIP, PDE7A, PDHA1, PDHB, PDIA5, PDK1, PDLIM5, PDXDC1, PDZD8, PEAK1, PEX14, PEX2, PFDN2, PFDN5, PFKP, PGBD1, PGM3, PHACTR2, PHACTR4, PHF10, PHF12, PHF20, PHF23, PHIP, PHLDB2, PHLPP2, PHTF1, PI4K2A, PI4KA, PIAS1, PIAS2, PIBF1, PICALM, PIEZO1, PIGB, PIH1D1, PIK3C3, PIK3CA, PIK3CB, PIKFYVE, PIMREG, PINX1, PIP4K2A, PIP4K2B, PIP4K2C, PIP5K1A, PITHD1, PITPNA, PITPNB, PJA1, PKP4, PLD3, PLEKHA1, PLEKHA8, PLK4, PLOD2, PLOD3, PLPBP, PLSCR1, PLSCR4, PMM2, PMS1, PMS2, PNISR, POC1B, POC5, POGLUT2, POGZ, POLA1, POLB, POLDIP3, POLK, POLQ, POLR3C, POLR3F, POLR3GL, POM121C, POMT2, POP4, PPIL3, PPIP5K1, PPME1, PPP1R12A, PPP1R1C, PPP1R21, PPP1R37, PPP2R1A, PPP2R2D, PPP2R5D, PPP3CB, PPP4R1, PPP4R2, PPP6C, PPRC1, PPTC7, PQBP1, PRC1, PRDM4, PRDX5, PREB, PRIM2, PRKAA1, PRKAG1, PRKAR2A, PRKCA, PRKX, PRMT2, PRMT9, PRORP, PROSER1, PRP4K, PRPF18, PRPF40A, PRPSAP2, PRR4, PRRC2B, PRRC2C, PRXL2C, PSAP, PSMA4, PSMC3IP, PSMC5, PSMD1, PSMD13, PSMD14, PSMD5, PSMD9, PSME4, PSMG1, PSPC1, PSPH, PTAR1, PTBP2, PTCD3, PTGES3, PTK2, PTP4A2, PTPN12, PTPN13, PTPN22, PTPRA, PTPRS, PTS, PTTG1, PTTG1IP, PUM2, PUS10, PXDN, QSOX1, QTGAL, QTMAN, QTRT2, RAB14, RAB1A, RAB23, RAB24, RAB30, RAB34, RAB3GAP2, RAB8B, RABL3, RACGAP1, RAD18, RAD51B, RAD51C, RAD54L, RAF1, RALGAPA1, RALGPS2, RAN, RAP1B, RAP1GDS1, RAPGEF2, RAPGEF6, RARS2, RASAL2, RASIP1, RB1CC1, RBBP5, RBBP9, RBIS, RBL2, RBM26, RBM34, RBM39, RBM41, RBM5, RBM6, RBMS1, RBMS2, RBMS3, RC3H1, RCC1L, RCC2, RCCD1, RCE1, RCHY1, RECQL5, RELA, RELCH, REPS1, RER1, RERE, RESF1, RETSAT, REV1, REXO2, RFC1, RFFL, RFK, RFX5, RGL2, RGPD5, RGPD6, RHBDD1, RHBDD2, RHOBTB1, RIC8A, RIC8B, RICTOR, RIF1, RIGI, RIMKLB, RIMS2, RLIG1, RMC1, RMND1, RMP64, RND3, RNF121, RNF145, RNF185, RNF214, RNF8, RNGTT, RNH1, RNPC3, ROCK2, RPA1, RPAIN, RPAP3, RPE, RPGR, RPGRIP1L, RPL18A, RPL24, RPL41, RPP30, RPP40, RPS6KB2, RPS6KC1, RRAGB, RRBP1, RRN3, RSBN1L, RSF1, RSRC1, RTCA, RTN4, RUFY1, RUFY2, RWDD2B, RWDD4, RYK, SAP30BP, SARNP, SART3, SASH1, SAXO6, SCAF11, SCAF4, SCAMP1, SCAMP3, SCHIP1, SCLT1, SCML2, SCOC, SEC22C, SEC24B, SEC31A, SEC61A2, SEL1L, SELENOI, SELENOW, SEMA3A, SENP2, SENP3, SENP5, SENP6, SENP7, SEPHS1, SERGEF, SERPINB1, SETD2, SETD3, SETD4, SETD5, SETDB1, SFR1, SFT2D1, SFT2D2, SFXN1, SFXN4, SGCE, SGK3, SGMS1, SGO1, SGTB, SHARPIN, SHC1, SHISA5, SHLD2, SHPRH, SIN3A, SIRAL1, SIRAL2, SKA1, SKIC8, SKP2, SLBP, SLC14A1, SLC15A4, SLC20A1, SLC20A2, SLC25A14, SLC25A16, SLC25A26, SLC25A37, SLC25A43, SLC25A51, SLC30A6, SLC30A7, SLC33A1, SLC35A5, SLC35B3, SLC35B4, SLC35D4, SLC35E1, SLC35F2, SLC35F5, SLC35H1, SLC36A4, SLC37A2, SLC38A12, SLC38A6, SLC38A9, SLC43A3, SLC4A1AP, SLC4A7, SLC67A2, SLC7A1, SLC7A11, SLC9B2, SLCO1B3, SLMAP, SLTM, SLX4IP, SMAD4, SMAD5, SMARCAD1, SMARCC2, SMC2, SMC3, SMC5, SMCHD1, SMG5, SMN1, SMN2, SMPDL3A, SMURF1, SMURF2, SMYD2, SMYD3, SNAP23, SNAPC5, SNED1, SNF8, SNRPG, SNW1, SNX13, SNX14, SNX16, SNX6, SP100, SP140L, SPAG7, SPCS1, SPDL1, SPG11, SPG7, SPICE1, SPIDR, SPIN3, SPIRE1, SPOPL, SPPL3, SPRYD3, SQSTM1, SREK1IP1, SRM, SRP19, SRP68, SRRM1, SRSF10, SRSF11, SSH1, ST3GAL6, ST6GALNAC6, ST7, ST7L, STAG1, STAM, STARD4, STAT6, STC2, STEAP1, STEAP1B, STK16, STK32B, STRIP1, STRN, STRN4, STX18, STX2, STX8, STYX, SUCO, SUDS3, SUGP2, SUGT1, SUN1, SUPT20H, SUPT4H1, SUPT5H, SUSD5, SYMPK, SYNC, SYNJ2, SYNJ2BP-COX16, TAB3, TACC1, TADA2A, TAF1, TAF11, TAF1D, TAF2, TAF5, TANC1, TAPT1, TARBP1, TARS3, TASOR, TASOR2, TATDN1, TBC1D13, TBC1D14, TBC1D17, TBC1D19, TBC1D20, TBC1D23, TBC1D32, TBC1D9, TBC1D9B, TBCK, TBL1XR1, TCEAL1, TCEAL9, TCF12, TCOF1, TCTN1, TDG, TDP1, TEAD2, TENT2, TEX30, TFAM, TFB1M, TFDP1, TFIP11, TFPT, TGDS, TGFBR3, TGS1, THADA, THAP5, THOC1, THOC2, THOC5, THOC6, THOC7, THUMPD2, THUMPD3, TIA1, TIMM17A, TIMM23, TIMM50, TIMMDC1, TLCD3A, TLE1, TLE3, TLE4, TLK2, TM2D1, TM9SF1, TMED7-TICAM2, TMEM106C, TMEM126B, TMEM128, TMEM131L, TMEM135, TMEM14B, TMEM14C, TMEM179B, TMEM181, TMEM200A, TMEM208, TMEM214, TMEM231, TMEM267, TMEM39B, TMEM40, TMEM42, TMEM67, TMEM68, TMEM69, TMEM71, TMEM87A, TMEM87B, TMF1, TMPO, TMPRSS15, TMTC3, TMUB2, TMX3, TNFRSF21, TNIP1, TNIP2, TNKS, TNPO3, TNRC6A, TNRC6B, TNRC6C, TOM1L1, TOP2A, TOP2B, TOP3A, TOR1AIP2, TP53BP1, TPM2, TPM3, TPP2, TPR, TPRA1, TRABD2A, TRAF3, TRAFD1, TRAM2, TRAPPC10, TRAPPC11, TRAPPC13, TRAPPC2, TRAPPC2L, TRAPPC4, TRAPPC6B, TRAPPC8, TRHDE, TRIM27, TRIM35, TRIM5, TRIO, TRIOBP, TRIP11, TRIT1, TRMT10A, TRMT11, TRMT2B, TRMT44, TRMT5, TRMT6, TRMU, TRPC4AP, TRPT1, TSLIG1, TSPAN17, TSPAN31, TSPAN5, TSPYL2, TTC19, TTC3, TTC4, TTI1, TTL, TUBGCP5, TUSC2, TUT4, TXLNG, TXNDC11, TYW1, TYW3, TYW5, U2AF2, UBA2, UBA3, UBA6, UBAC2, UBAP2, UBAP2L, UBE2B, UBE2D1, UBE2F, UBE2G2, UBE2H, UBE2Q2, UBE2W, UBE3B, UBE4A, UBL7, UBLCP1, UBN1, UBR1, UBR3, UBR5, UBXN1, UBXN4, UCHL1, UEVLD, UFC1, UFD1, UFM1, UGGT1, UNC119, UNC50, UPF3A, UPP1, UQCC1, UQCRQ, URB1, URB2, URGCP, UROD, UROS, USB1, USP1, USP10, USP24, USP25, USP28, USP3, USP30, USP34, USP37, USP40, USP47, USP48, USP53, USPL1, UTP4, UTRN, VAMP7, VCPKMT, VDAC3, VIPAS39, VLDLR, VPS13B, VPS13D, VPS26C, VPS29, VPS41, VPS72, VPS8, VRK2, VRK3, VTA1, VTI1A, VWA8, WARS2, WASHC2C, WASHC5, WDFY1, WDFY3, WDPCP, WDR11, WDR19, WDR35, WDR44, WDR47, WDR62, WDR70, WDR74, WDSUB1, WNK1, WRN, WRNIP1, WSB1, WWP1, XPA, XPO4, XRCC3, XRN1, XTBD1, XYLB, YAP1, YEATS4, YES1, YIPF1, YTHDC2, YTHDF3, ZBTB17, ZBTB24, ZBTB40, ZC3H14, ZC3H7A, ZC3HC1, ZCCHC10, ZCCHC8, ZDBF2, ZDHHC13, ZDHHC16, ZDHHC17, ZDHHC5, ZDHHC6, ZDHHC7, ZFAND1, ZFAND2B, ZFAND3, ZFAND6, ZFC3H1, ZFTRAF1, ZFYVE16, ZFYVE26, ZKSCAN8, ZMYM1, ZMYM2, ZMYM5, ZMYM6, ZMYND8, ZNF121, ZNF142, ZNF146, ZNF175, ZNF180, ZNF197, ZNF207, ZNF226, ZNF227, ZNF26, ZNF264, ZNF266, ZNF280C, ZNF280D, ZNF283, ZNF292, ZNF326, ZNF33B, ZNF343, ZNF346, ZNF37A, ZNF384, ZNF385D, ZNF419, ZNF45, ZNF480, ZNF484, ZNF510, ZNF530, ZNF561, ZNF638, ZNF675, ZNF700, ZNF721, ZNF740, ZNF75A, ZNF766, ZNF773, ZNF776, ZNF800, ZNFX1, ZNG1A, ZNG1B, ZNG1E, ZNHIT3, ZNHIT6, ZRSR2, ZSCAN25, ZSCAN9, ZW10, ZXDC, ZZZ3
Column: CPR-58-e13741-s004.xlsx-MV3-gene_name

Genes (36): ABI1, ACADM, ACSL1, ADARB1, AFMID, AGAP1, AHCTF1, AHNAK, ALKBH2, ALKBH3, ALMS1, ANAPC1, ANAPC4, ANKRD10, ANKRD27, ANKRD36, AP1G1, AP2A2, AP2M1, AP3M1, AP4E1, APBB2, APTX, ARHGAP18, ARID5B, ARMC10, ASAP1, ATF6B, ATG9A, ATPAF1, ATXN1, AURKB, AVL9, BABAM1, BCL2L13, PRXL2C
Column: CPR-58-e13741-s003.xlsx-S3-Supplementary_File_S3

Genes (36): BCOR, BLOC1S6, BRCA1, BRCA2, BRCC3, BRD8, BTN2A1, C5orf34, CAMKMT, CARS2, CASK, CBY1, CCDC18, CCDC25, CCDC28A, CCDC28B, CCDC43, CCDC66, CCNT2, CCPG1, CD164, CD46, CD47, CD58, CDK11B, CDK13, CENPK, CENPM, CEP192, CSTPP1, HIKESHI, LTAP1, NAXD, RBIS, ZNG1B, ZNG1E
Column: CPR-58-e13741-s003.xlsx-S3-Unnamed_1

Genes (36): CEP70, CEP95, CGRRF1, CHD2, CHD3, CHIC1, CHKB, CIAO1, CLINT1, CLPB, CNIH4, CNOT2, COPS7A, COX20, CPEB4, CPNE1, CPPED1, CREBBP, CRNKL1, CRTC3, CSE1L, CSNK1A1, DAB2, DCAF17, DCAF8, DCTN3, DDHD1, DENND1A, DENND6A, DERL2, DFFA, DGCR2, DHX35, DHX57, DIAPH1, INTS11
Column: CPR-58-e13741-s003.xlsx-S3-Unnamed_2

Genes (36): CIAO2A, CIBAR1, DIP2B, DMTF1, DNAH14, DNAJB6, DNAJC19, DNAJC24, DONSON, DPH5, DPH7, DPM2, DSN1, DYM, DYRK4, E2F4, E2F6, EDRF1, EED, EIF1AD, EIF2AK4, EIF3B, ERMARD, ERRFI1, ETAA1, EVC, EXOSC9, FAM13B, FAM219B, FASTKD1, FBXL4, FBXO10, FLAD1, HYCC2, MINDY3, TASOR2
Column: CPR-58-e13741-s003.xlsx-S3-Unnamed_3

Genes (36): FLOT1, FNDC3B, FRA10AC1, FTSJ1, GALE, GAS2L3, GBA2, GDI2, GIGYF2, GK5, GLS, GMPR2, GNB1, GOSR1, GPATCH2, GPN2, GTF2H2, GTF2H3, GZF1, HARS2, HAUS4, HEATR3, HECTD1, HERPUD1, HNRNPC, HNRNPH1, HNRNPLL, HSPA14, HSPA9, IFT80, IMPA1, INSIG2, INTS10, ITSN1, JMJD1C, KAT2B
Column: CPR-58-e13741-s003.xlsx-S3-Unnamed_4

Genes (36): BLTP1, CIP2A, KCTD3, KIAA1191, KIF3A, KIFAP3, LAMTOR3, LARP1, LETMD1, LONP1, LPCAT3, LRR1, LUZP1, MACF1, MAP4K5, MARK3, MBD1, MBNL1, MCPH1, MED13L, MED23, MED31, METTL3, MFF, MFSD12, MICALL1, MITD1, MLEC, MON2, MORC3, MOSPD1, MPZL1, MRAS, POGLUT2, RELCH, RESF1
Column: CPR-58-e13741-s003.xlsx-S3-Unnamed_5

Genes (36): BEX3, MRPL2, MRPL48, MRPS12, MRPS26, MSL3, MTMR10, MYO19, MYO5A, MYSM1, N4BP2L2, NAV2, NBN, NBPF15, NBPF9, NBR1, NCBP2, NDUFAF6, NDUFV1, NGLY1, NIPA2, NISCH, NIT1, NME6, NQO2, NSMAF, NSMCE2, NSMF, NUFIP2, NUP54, NVL, ODF2L, OPHN1, OSBPL3, PAIP1, PAPOLA
Column: CPR-58-e13741-s003.xlsx-S3-Unnamed_6

Genes (35): PARD3, PARL, PARP6, PAXIP1, PCBP4, PCGF5, PCID2, PCNX1, PDCD11, PDHB, PDZD8, PHF10, PIAS2, PIGB, PINX1, PIP4K2C, PITPNA, PKP4, PLSCR1, PNISR, POGZ, POLDIP3, POM121C, PPIL3, PQBP1, PRKAR2A, PRPF40A, PSMG1, PSPH, PTBP2, PTPRS, PTS, PUM2, RAF1, RAN
Column: CPR-58-e13741-s003.xlsx-S3-Unnamed_7

Genes (34): ENTR1, RAPGEF2, RARS2, RBL2, RBM5, RCE1, RECQL5, RERE, RGL2, RHBDD2, RICTOR, RNF121, RNF185, RNH1, RPAIN, RPL24, RPL41, RPP30, RPS6KB2, RTN4, RWDD4, SASH1, SENP5, SENP6, SENP7, SETD5, SGO1, SKP2, SLC25A26, SLC30A6, SLC35B3, SLC35B4, SLC43A3, SLC7A1
Column: CPR-58-e13741-s003.xlsx-S3-Unnamed_8

Genes (33): SLMAP, SLX4IP, SMAD4, SMYD3, SNAPC5, SNX14, SPG11, SPIDR, SPIRE1, SPOPL, SRRM1, SRSF10, SSH1, ST3GAL6, STARD4, STX2, STX8, SUN1, SUPT20H, SUSD5, TAF2, TAPT1, TARBP1, TBL1XR1, TCTN1, TEX30, TFDP1, TGS1, THOC2, THUMPD2, TIA1, TIMMDC1, TLK2
Column: CPR-58-e13741-s003.xlsx-S3-Unnamed_9

Genes (36): DCAF1, PACC1, TM2D1, TMEM126B, TMEM128, TMEM14B, TMEM14C, TMEM87A, TNFRSF21, TNIP2, TNRC6A, TOP2B, TRABD2A, TRAPPC10, TRAPPC2, TRAPPC2L, TRIO, TRIT1, TRMT5, TRMU, TRPC4AP, TTC19, TTC4, UBA6, UBE2F, UBE2W, UBN1, UBR3, UBXN4, UNC50, UPF3A, UPP1, UQCRQ, URGCP, USP10, VPS29
Column: CPR-58-e13741-s003.xlsx-S3-Unnamed_10

Genes (29): NSD3, TCEAL9, TSLIG1, WDFY1, WDR11, WSB1, XRCC3, YIPF1, ZC3H14, ZC3H7A, ZCCHC10, ZCCHC8, ZDHHC16, ZDHHC17, ZFAND1, ZFAND3, ZFYVE26, ZNF146, ZNF226, ZNF227, ZNF266, ZNF283, ZNF346, ZNF384, ZNF561, ZNF721, ZNF800, ZNHIT3, ZZZ3
Column: CPR-58-e13741-s003.xlsx-S3-Unnamed_11

Paper: PMC11839196
